Source: Rummagene, which extracts columns of genes from supplementary tables. Genes are given as human symbols even where the study used another organism, and not in the table's order.

Genes (1813): UPF3A RNF144A FNBP4 PCCA LAMA2 LPAR1 MAGI1 CPSF6 LRRC4C HERC3 ATXN2 PLLP BCL2L14 RSRC2 CPM CUL3 HNRNPA2B1 R3HDM1 CTNNA3 SYT9 PPP2R5E CD55 DDX6 NAP1L4 HSP90AB1 RAB2A WNK1 MYO1E PAK2 RAP1GDS1 RABGEF1 NBEAL1 KTN1 TRIP12 METTL15 PPP1R16B NAV2 SLC30A9 ELMO1 GREM1 NDUFS1 OTUD7B NAA15 RPS6KC1 INSYN2B MAP4K5 SRGAP3 CRYBG3 LARGE1 BIN1 VEZT TMTC4 ARMC8 RFX7 DDX17 UGGT2 TJP2 AMBRA1 RNF111 ENO4 ZRANB2 TTYH2 SMARCA5 ZNF207 AGFG1 RUFY2 CSMD2 LRRC63 KATNIP GPATCH8 PPP2R2A UBE2K KIAA0319L ZFYVE16 MT-CYB KIAA1755 RALGAPA2 HBS1L NEO1 SON TNKS TMEFF2 EPC2 ELF1 STAT1 CBR4 SHC4 PSME4 FIGN HIP1R PIK3C2A CHCHD3 KLHL28 RALGDS PSAP EVA1C BOD1L1 GLDN UBXN4 ARL8B ZDHHC9 SERINC5 WSB1 XRN1 EVI5 TAX1BP1 NLGN4Y CNP ZNF302 ZBTB20 CEP85L DOP1A SHB YTHDC1 SNX6 FOXO1 TTC1 SRSF11 SECISBP2 RABEP1 KIF1A ANKHD1 COP1 LUC7L3 SORCS2 SLC7A14 OTUD7A DIXDC1 NT5C2 SRRM2 SMIM14 ERBB4 MTMR7 MED13 LRRC7 CLCN3 CNDP1 ZNF365 CRADD ACSL1 CHD9 NECAB1 HNRNPR EIF4G3 HEPACAM PRKCE IRF2BP2 TMCC3 PREPL FAF1 HNRNPA3 STRN SRSF7 PTN PSMD1 CDK13 HNRNPH1 DIS3L2 RPS6KA5 ELP4 TFCP2 ASTN2 NR3C1 FTL KAT6B USP32 APP HUWE1 HDAC9 PRDM2 QDPR ANLN KIF5C SH3KBP1 PTP4A2 ITPK1 GCNT1 TBC1D22A ACAP2 FGFR2 SEMA4D PRKACB PPP2R2B QKI TBL1X SPATA22 TRPC4AP FTO ANK2 LANCL1 WDR70 FAM13B PHC2 S100B LRRTM3 SPOCK1 NIN ZNF280D OSBP2 PRH1 C9orf85 CUEDC1 GTF2I DHX15 TTC3 NCKAP1 MTREX ANKRD44 RPRD2 ZZZ3 EEA1 NCOA1 AKAP9 RALGAPA1 MAL SF3B1 ADAMTSL3 ZHX3 ZNF493 POLR2F SPATS2L ZNF37A ZNF483 PDS5A POU3F3 ATXN1 MATN2 FAXDC2 CALM1 CLMN RDX UBE4B ATP2C1 DOCK5 RAD21 TMOD2 SRPK2 PSIP1 FGFR1OP2 EZH1 ZSWIM6 FAIM2 POU2F1 RERE ST13 MAP3K7 SOS2 PCDH17 CPNE2 LRP1B NLK DTWD1 ANKRD36C HSP90AA1 LRCH3 ABHD6 ANKRD17 PIGC SEMA6D PPP1R12A TMEM235 ACACA ADIPOR2 NCBP3 ICE1 BRD7 PLEKHA1 MYO1D ANKRD36 ARL6IP5 TBC1D12 TANC2 KAT6A PLD1 DYNC1H1 EEF1A1 OLIG1 HIBADH RAB14 MTCH1 MBOAT2 SHTN1 HMGB1 IMMP2L REPS2 GLS MIER1 SLC48A1 AKAP6 FOXJ3 GAB2 SEPTIN7 RB1 HP1BP3 ROBO1 FAM120B LSM14A PPP4R2 APC MAML2 RPS27A ACSL3 PPP2R3C MT-ND3 DNAJB6 SLC39A11 MLLT3 TRAPPC10 SH3PXD2A DNM3 PUM1 LMTK1 TFEB ARGLU1 PTPRS TRAPPC8 MBD5 ENDOD1 TSEN15 ATP1B1 ZNF506 PTEN YPEL2 MAX NINJ2 CA2 TTC28 BCAS3 ARHGAP5 TMEM135 MDM4 SFPQ LPP CUL1 RIF1 PRRG1 GRID1 NUFIP2 FAM53B NRF1 PRRC2C USP9X CANX LRRC8D DNAJC1 COPA RTTN PUM2 FERMT2 MPDZ TIAM1 SVIP PCGF5 DYSF SAMD4B DCUN1D4 ZBTB37 GARNL3 ACTB CCNH ZNF644 CLIP2 ZNF532 CDK19 AFF4 CCDC122 ZNF706 STXBP6 ECPAS NFE2L2 SPATA13 ARHGAP32 RBMX SERINC1 TPD52 ARHGAP21 SYNDIG1 USP54 PPP1R9A UNC79 RASGRP3 ERCC6L2 TSC22D1 HNRNPDL AHI1 ACYP2 PLPPR1 CERCAM CDKL1 IVNS1ABP CALM2 MRTFA AEBP2 POLK FNIP1 ANKRD11 GATM WWP1 ZFAND3 RAB3GAP1 PBX3 PHF14 ATG13 TSC22D4 UBE2E2 ARHGAP35 PEBP1 SDCCAG8 KANK1 ATF2 KATNBL1 FTH1 AUH YWHAQ TTL PACS2 ARHGAP23 TBCD FUBP1 DTNB SLC38A9 JMJD1C PTPRA MT-CO2 ZBTB16 MRPS5 SMURF1 CLTC TDRD3 CNTNAP2 STXBP5 RAB30 RNF38 TBCK ENAH TMEM165 MT-CO3 SERPINI1 ZFR DNER MED13L LARP6 PAFAH1B1 FXR1 SMARCA2 VPS8 SKIC3 GCFC2 CNKSR3 AFG2A TNRC6C UBE2H EPB41L2 KLHL32 THADA TCP11L2 LGR5 HSP90B1 CBR1 ZNF451 RNF13 CREB5 LSAMP ZNF704 RAF1 RPTOR SPECC1L UTY APBA1 ABI2 SCAF8 FAM133B NPHP3 RPS29 NBEA GOLGA4 BTRC TUBB4A PIAS1 SOBP ERBB3 DYNC1I1 PIK3C2B NDE1 MICAL3 SELENOP SOX10 PSD3 NTM SEC31A SRGAP1 PLPP1 FAM107B PSAT1 CDH13 RPL11 UBN2 ATF7IP RNF220 EMC2 CDH20 N4BP2L2 AAK1 CYLD ELAPOR2 THOC1 ATP8A1 PRP4K ARID2 ACER3 ARIH1 XPO6 ZNF292 CFDP1 ATP2A2 APOLD1 GALK2 CD9 SLC31A2 RPL13A ATG2B RAB3IP SETD2 CAMSAP2 GSK3B USP40 WDR59 NSMCE2 RABGAP1L C21orf91 PHF20L1 HECTD4 MTX2 CSDE1 PIK3C3 LYPLAL1 CLDN11 PXK MAT2A CLEC16A TAOK1 CDC14B RHOU DDX46 FDFT1 PPFIA2 KIF6 MIB1 KCNJ10 SFSWAP DENND4A CRBN SETD5 CIRBP RNF130 ANKRD28 ESRRG ANAPC16 TOGARAM1 CLASP2 SGK3 MTFR1 KLF7 SRRM1 NTRK2 CHD4 NFIX ACBD6 CLIP4 ARFGEF3 RPS28 TIAM2 KMT2C TRMT11 ANKRD10 SNX9 MBNL2 VRK2 UBR2 BCL2L1 NFASC KLF13 LPGAT1 CYB5R4 CADM2 USP34 ZNF91 SH3TC2 SSBP2 RBM25 SIL1 DDX5 HNRNPH3 SPTBN1 DYRK1A ITCH PER3 BCL2 ARHGAP22 PTPDC1 SERINC3 ULK2 PALS1 DCUN1D1 ST18 PUM3 RPL5 SNX13 CEP97 SNX30 C12orf76 ZNF654 TRRAP CDC42SE2 TERF2IP RAB10 STARD9 ITGA2 RSBN1L DPYSL5 CGGBP1 R3HDM2 AGTPBP1 ILKAP ANK3 ZNF536 RAP1A AGO3 MED27 KDM6A SESN1 QTMAN HOOK3 PTPN13 TMC7 ADARB2 LDB3 SPAG9 RYBP MPRIP RCOR3 CNNM2 WDR33 AGPAT4 RCAN2 FARS2 MTCL2 FAM168A AGAP1 KIF13A RNF169 CHN2 SMAD2 OMG CDC42BPA ATG4C ATRX CAST HECW2 WDR20 RFC1 ZNF721 PLD5 DSEL MAP4 CHD7 ZHX2 BRWD1 ARID1B DNMT3A FBXO11 FOXP1 FAN1 DNAJC6 ERC1 CTTN FAM135A AUTS2 MTMR10 MGA XPO1 INTS6 RHOBTB1 MTUS1 PTPRK ROCK1 TULP4 COL4A5 ARMH4 ENOSF1 LCORL DOCK9 CAND1 FNDC3A KLC1 RIN2 SPG11 USP24 KANSL1L RPL41 MT-ATP6 NAALADL2 NFIB PDK4 TOP1 ZMYM2 VAPA GPM6B HDAC8 SYNJ2 MYO18A FAM222A CTNNA1 DYNLL1 SLC11A2 MSI2 FUT9 CBFA2T2 SMG6 MAP4K3 MORF4L2 MEGF9 BPTF NSRP1 RETREG1 MFF ARPP21 PROX1 CD47 DHX9 FAM13C RTN3 RNGTT VMP1 SNCA IQCJ-SCHIP1 GPBP1L1 INF2 MYO9B PLP1 TM9SF3 WDFY3 RAPGEF2 UVRAG PHIP ENOX1 TMEM63A REV3L DIPK1A CREBBP CDK5RAP2 FYN ZBTB38 ARHGEF7 FBXL4 GATAD1 OGA BAZ2B KIAA1328 RPS6KA2 PKP4 PNPT1 HBP1 PWWP2A OPALIN ZEB2 ZNF708 FUT8 MAPK8 REEP3 STK39 GPRC5B MAG MOG FOXK2 BBS2 DENND11 NIPAL3 FBN1 ASCC3 CWF19L2 GNAO1 STMN4 RBM39 KLHL24 H3-3B PLEKHB1 RSF1 PDE4B DENND5A DSCAML1 PHLDB1 SMCHD1 SPECC1 SCAF11 RGL1 AGO2 TOP2B TUBA1A NR1D2 UBL3 ZNF33A BLTP1 SGCE ZKSCAN1 RELCH KMT5B TIMP2 GDAP1 BTD VEZF1 FAM228B WDFY2 ZNF146 CPQ ADNP STARD13 MT-ND2 WDPCP FUS RBM33 SVEP1 PAN3 ASH1L CPEB3 ARHGEF37 DOCK3 MOB3B CCDC82 ANKUB1 PPM1B MAPK10 UBE3A PCDH9 ADGRB3 CCNT2 RAB40B PLXNB1 TSPAN5 URI1 MAPT CTNND2 GSTK1 SRSF10 GPR37 ATP11A EIF3E CCDC7 DNM1L TRA2A JAKMIP3 GRIA4 VPS13B KLHL2 ERMN FAR1 PI4KA P2RX7 SS18 MAN2A1 TCF25 UBE2B RPL13 DNHD1 DEK ARB2A FBXW11 HERC4 SELENOW ELOVL5 AIG1 DLC1 MT-CO1 HAPLN2 AKAP11 TET2 FNIP2 TRIM59 EEPD1 MAN2A2 PRPF40A MINDY2 PPP1R12B UNC5C THRA ADCY5 YLPM1 BMERB1 RBM26 PWWP3A IQSEC1 SEM1 MPHOSPH8 PDE8A CPEB2 COMMD10 CHKA WDR7 IGF1R MBP TMBIM6 TMEM245 SEMA6A TJP1 UBE2R2 RALGPS1 WASHC5 KLHDC2 SETX TLK2 MYO5A PPP2R3A CPB2 RPSA NEK7 CEP350 CSPP1 STRN3 CHORDC1 BIRC6 TECPR2 ASPA SLC60A2 TRIP11 NCOR1 RPS19 KANSL1 H2AC6 CDIN1 UBE3C SPEN CCNY ZFC3H1 PPP2R5A PSEN1 HIPK2 SIK3 BRAF PPM1K TPR KIF1B HNRNPD ZDHHC14 CORO2B MTDH WASHC4 TAFA5 IFIT3 TNRC6A CACNA2D1 FMNL2 ST3GAL5 DPP6 HECTD1 PKN2 JAKMIP2 NCOR2 VPS13C SOS1 MACF1 ALMS1 CCDC88A LARS1 PPP1R21 KLHL3 LRRC1 IKZF2 COMMD1 SENP6 AKT3 LIFR HMBOX1 APBB2 CAMK2N1 AK5 VPS41 NFIA SLC22A15 VWA8 CNOT4 TASOR UBR5 DYNC1I2 RBM6 LONP2 EMC10 STXBP3 RPL37A CDYL RBPJ TRIM13 RBM5 EFHD1 MARCHF7 CCDC91 PRUNE2 JARID2 PTPN4 SH3D19 INSR NIPBL INPP1 CHD2 USP31 XPO7 PRKN DOCK10 PDE7A SLC22A23 NSD1 UMAD1 ARFGEF1 SIRT2 KIF2A GCLC PCMTD1 GIGYF2 MYO6 BNIP3L KIAA1958 YIPF4 GOLM2 THOC2 COLGALT2 TIAL1 ALCAM NALCN CCDC66 NDFIP2 APBB1 PCNX1 USP47 C11orf58 DBNDD2 SUMF1 KIF16B PTBP2 ALG13 EHBP1 PCBP2 NT5DC1 MEGF10 XRCC5 PTPRD VPS53 SLAIN1 USP33 WIPF1 SLC20A2 CRYAB LIMCH1 CLCN4 RB1CC1 ACTN4 CD46 CTBP2 BICD1 TMTC2 CSNK1A1 FNBP1 USP22 RASA1 TMED10 KANTR DENND1A TBC1D5 CTTNBP2 PDZD2 CD22 DEPTOR SACS ADD3 OSBPL9 SEPTIN8 CDKAL1 CENPC ZXDC NUCKS1 FBXL17 KCNH8 DUSP16 MAP2K5 EEIG1 SLC6A1 RAB6A GPSM2 WWOX PLEKHH1 TP53TG5 ABHD17B KAT2B PPM1H CAMKMT ATP6V0A1 HTRA1 NAP1L1 CAMTA1 ARHGEF2 KIAA0930 SECISBP2L OGT NEK3 AP2B1 PKD2 CUL5 ZDHHC11B MIGA1 EPC1 ZSWIM5 SUN2 NOVA1 NUP210L LDLRAD4 PIP4K2A GAREM1 USP14 SLC12A2 MICU2 RNF217 CARNS1 RAD50 RFTN2 CASD1 TBL1XR1 C10orf90 HNRNPK DENND5B MAGI2 SCD INVS PAPOLA SGIP1 TNIK PIEZO2 RUFY3 IRF2 ATF7 USP15 ERBIN ADAM22 HMGN3 SUPT3H ERI3 PHKB SARAF PLEKHM3 FEZ1 SCD5 APOD FBXL7 CLIC4 PPA2 MAPKAP1 EHMT1 TESK2 CMSS1 SPP1 L3MBTL4 PHLPP1 RPL18 SNX29 SEL1L MARCHF6 TTLL5 PBRM1 MAPRE2 HEPN1 RNASE1 MNAT1 LNPEP NCAM2 SF1 HSD17B4 VTI1A ZC3H6 ABCA8 ZFHX4 SCFD2 ELP2 LSS KDM2A ABCA2 MYO9A NSD3 ADAM10 GPHN NRXN3 HS3ST5 MAP4K4 RAPGEF6 SENP7 GOLGA7 KDM5A ZNF638 RANBP2 TPPP POGZ ELF2 ZNF518A NPAS3 PHF3 SEC62 PRNP TRIM44 DPYSL2 TAF1D CDC42 ZNF462 IWS1 PIKFYVE CNOT1 SLC35D2 ENPP2 RASSF4 PDS5B VPS35L NUBPL RAB1A PLCL1 EPN2 CRTC3 DIP2C HNRNPU TRPC1 ELAVL3 TNPO1 KLHL4 SH3RF1 DRC8 CAPN7 GPBP1 CAPN3 TTBK2 AMD1 RPAP2 TMCC1 STK3 CYP7B1 CCSER2 ZMYND8 ARFIP1 CDK18 STOX2 BACH2 SLC13A3 ARID5B DAAM2 KIF13B CD81 NPC1 IBTK GPR137C GNAI1 TSPAN15 SLC25A13 TCF20 RPS15 TMEM98 SGCD SESTD1 PREX1 MGAT5 TFDP2 EP300 NLGN1 COBL ATXN10 MARK3 ZDHHC17 RPL21 FANCL MAP3K2 TRPM7 MITF CEP290 POLA1 FGF1 ELL2 NRDC STAG2 KIZ HHIP SGK1 EDIL3 ADK ANAPC5 KRIT1 RNPC3 RBFOX2 MEIS2 BCKDHB GLG1 SNX1 FARP2 ZNF608 PRR5L ATOSA U2SURP ADD1 SLC1A3 FOLH1 NKAIN2 MT-ND4 ADGRL3 FA2H PNISR TRAPPC9 IL6ST IQGAP1 CXXC5 YWHAE GLUL CAMK2D EMSY PEX5L AFDN HEATR5A PBX1 MFAP3L ATL1 ARID4B NR2C2 UBE4A LRP2 ZDHHC20 RTN4 GATAD2B PCDH10 LRRC8B WASF2 PPA1 CERT1 EXOC1 MFSD6 RFX3 PEAK1 ATP9B ATP11B BRD9 ARHGEF10 LRRFIP2 ZNF609 CALD1 BTBD3 BBX SREBF2 RPL28 ACSL4 TCF12 MAP7 DMTF1 PPP1R14A SPATA6 PDE1A UBR3 CORO1C COL10A1 RAPGEF5 CNTNAP4 HERC1 PRRC2B DMXL1 GNG7 MVB12B ANKRD12 NAA25 ARNT2 NFKB1 PDXDC1 PCM1 COG5 SUGT1 CADM1 NCAM1 RGCC FER ZSCAN30 NCKAP5 SEPTIN2 CLOCK NCOA7 RAD51B AMER2 APLP1 EXOC6B CHD6 SSH2 EPS15 ZBTB44 SPPL3 SQSTM1 CPEB4 PCSK6 JUND TTC7A PRTFDC1 MLH3 CLK1 KIRREL3 CREB1 APPL2 SPOCK3 TTLL7 XRRA1 KIAA0232 VPS13D GAS7 RFFL RASGRF2 TACC1 TRIM2 SLC25A27 MOBP NDFIP1 TMEM59 LAMP2 ACSS2 RPS27 OLA1 FAM124A POC1B SYNRG HIVEP2 SPIDR TMEM144 TNRC6B PHC3 KAZN ASB3 UBE2E3 ZBTB1 MBNL1 SFMBT2 MAN1A2 TARS3 PPP4R3B LUC7L2 ITM2B CDK17 RSRC1 MXI1 MKRN3 SGMS1 PMP22 ZCCHC24 TMEM123 PPP3CA TAOK3 FBXL5 PTGES3 MORF4L1 ATP10B LRPPRC BDP1 LRBA NCOA6 SMC5 MEF2A ABL1 ANKRD13C NDUFAF6 JAK1 MTURN WWP2 PSPC1 ANKIB1 RTN1 RBL2 TRIM9 STMN1 DIPK2A H3-3A SASH1 KDM4C SMG1 ANKS1A CYP27A1 SLCO3A1 ST3GAL6 HIBCH PHF21A IFT88 BACE1 BTBD7 PTK2 SEMA3B GREB1L TASOR2 DNAJB2 DYM FRYL FOXO3 PICALM RC3H1 ST6GALNAC3 CUX1 LRP6 YWHAZ ANKH LYST SIK2 SH3GL3 TMEM131 SPIRE1 HSPA2 C2CD5 RPRD1A CLASP1 SLC24A2 ANXA4 SORT1 ITPKB SNRNP70 TPP2 SMARCC1 TMEM87A KIF21A MYCBP2 RABGAP1 ABCG1 SEPTIN4 SLC5A11 SPRED1 SLC9A9 PLXDC2 TXNIP CFL2 KCNMB4 FBXO7 MYRF TMEM260 OSBPL8 GRAMD2B B3GAT1 CDC73 RAB7A OCIAD1 MOSPD2 TGOLN2 PON2 HSPA1A NEK1 CECR2 ZMYND11 ITFG1 TF TOM1L2 RPL30 DST SAMD12 DLG2 DCAF8 NKTR SCAPER NAV1 UBA6 TTLL11 CREBRF CTDSPL2 TUT4 ZNF565 ATP9A SLCO1A2 GRM3 TLE4 ATF6 ATM MTMR2 NF1 MON2 CNTN2 CYRIB GRIA2 TJAP1 WHRN ITGB8 CPEB1 TENT2 KPNA1 NXPE3 SRCIN1 LIPA RECK LAMP1 DNM2 ZNF397 ASAP1 KMT2E BTBD9 NKX6-2 ETNK1 EVI2A RSRP1 DLG1 GAB1 NUDCD3 ZCCHC7 TSGA10 DDHD1 ZBED5 NDUFA10 GNB1 TAPT1 SEC14L5 FCHSD2 PPP6R3 BCLAF1 HDAC4 HIP1 SLF2 AOPEP SH3BP4 USP48 BICRAL EXOC4 BTBD8 TANC1 PRKCQ STX16 NEMF REEP5 TMEFF1 CBFB PHACTR4 SPIN1 MKLN1 TCF4 VPS54 SLC4A8 KMT2A TRPS1 ARID1A ARHGAP1 ASXL1 LCOR HELZ AP1G1 FRMD4B UBR1 MBTD1 ENOX2 RPL10 MAPK6 DOCK4 HNRNPC ZDHHC21 NASP RNF216 KNOP1 PRKCA PDCD6IP MDM2 PJA2 SLC35F5 DICER1 FKBP5 PHYHIPL OPA1 FOXN2 CTIF CSRP1 SND1 TBCA ATE1 CRLF3 GLTP SPTLC2 SLTM HERC2 REV1 ANKS1B NCOA2 ZNF148 PIBF1 SBF2 ANO4 NDRG1 SCARB2 STAG1 EIF5 IFT80 IQCK MICU3 PCMTD2 MARCHF1 BOK TMEM14B PPP2R5C SLMAP CCP110 ZNF407 UBQLN1 KCTD8 CPD FRMD5 AVL9 STAU2 PRKDC UBE2D3 TTC17 PAXBP1 TRIM33 PIK3R1 C1GALT1 SPART PPFIBP1 MARCKSL1 CEP192 PTPRJ NFAT5 WDR11 ZNF652 LRP4 NPEPPS SRSF5 RICTOR ITSN2 TMEM117 MTSS1 PHACTR3 SH3PXD2B JAM3 NDRG2 TAF15 TRA2B ARHGAP17 PRMT2 PDE1C DPYD FOXN3 SIPA1L1 DIP2A ADSS2 CDH19 RASSF2 PHTF2 HDLBP CLDND1 RAB11A SLC38A2 BTAF1 ATAD2B ARIH2 ATG7 FAM177A1 OSBPL1A ARAP2 WAC CEP170 DIP2B PTGDS ZC3H13 GNAQ KCNJ2 PLAAT3 DPF3 CNOT2 HNRNPM TTC14 MEIS1 APPBP2 DYNC1LI2 TTC19 GRB10 RPLP1 GALNT13 UGT8 DNAAF9 EIF1 MLLT10 PTPN11 FAM171A1 NAPEPLD DMD IL1RAPL1 IGSF11 JAZF1 MICU1 PTMA SYT11 SHPRH XRN2 AP3B1 BCAS1 FHIT PDE5A BBS9 BRD10 HYCC1 NBAS PPFIBP2 CDK6 CDC50A TBC1D15 KIDINS220 CYTH1 DOCK1 SHROOM4 SLC44A1 CDH2 WAPL LMBRD1 CCDC144A PLEKHG3 MAP2K4 EID1 CDC42BPB RHOBTB3 PALM2AKAP2 PPP6R2 CPOX GSN GRID2
Column: 41467_2024_47867_MOESM14_ESM.xlsx-CI-PD_vs_nCI-PD_oligo00-primerid

Genes (1565): SLC9A9 CNDP1 RGL1 SBF2 NBAS MOG GPBP1 GPI MEGF9 FAM135A PIK3CB SPATA13 FAM222A SLC24A2 SFSWAP ZBTB16 LSS PMP22 DUSP16 VPS13B SH3D19 EEIG1 RIF1 MEIS2 SLC30A9 KTN1 MBOAT2 SUGT1 EZH1 FBXO11 NKAIN2 ANAPC16 SLF2 SEC31A RBM5 RYBP KANK1 LRRTM3 MAP3K7 RSBN1L TMEM245 PTPRK RNF220 TAF15 ARIH1 OSBPL1A CHCHD3 DAAM2 MEIS1 TBC1D5 TNPO1 REV1 ZC3H13 PPFIBP2 PCGF5 WSB1 TTC17 ZNF493 LANCL1 CEP170 TMEM131 RCAN2 CDC73 ARHGEF37 TRMT11 PPM1K CCNY PRR14L MAP3K2 EVI5L FNIP2 NCKAP1 SLC4A8 CEP97 MBD5 USP34 EPB41L2 DGKI ANKRD36C TRIM59 CECR2 ZHX3 RUFY2 TMCC2 PDS5A EMC10 C21orf91 SREBF2 COP1 WDR20 YLPM1 STAU2 PCNX1 RC3H1 ARIH2 SVIP KLHL24 CACNA2D1 FBXO42 AUH PTPRS PRKDC NDE1 TRIP12 MXI1 HEATR5A CCDC88A HECTD4 SEMA4D MED13L MFSD6 DIP2A SNX29 PPFIBP1 FTH1 RABGAP1 ATXN10 SHTN1 PAFAH1B1 FOXJ3 ZER1 PIGC IFT88 BCL2 PAK2 CHKA ATOSA LDLRAD4 STRN PLD5 NRDC DNER ST18 SEPTIN4 MPHOSPH8 NLGN4Y CREB5 ZZZ3 MAPK6 SRGAP1 SIK2 BDP1 DNM2 ARB2A PAN3 ITPKB CPEB3 TBCD AMD1 RAB2A FBXL7 SMG1 PSD3 ZNF146 SFPQ EXOC4 PPP2R5A RAP1A CRYAB MEF2A ELOVL5 ITSN2 PRMT2 MIB1 ZKSCAN1 HNRNPU FOXP1 FANCL ROBO1 ACACA RAPGEF2 TNRC6A GNB1 MVB12B ZNF407 CSPP1 CADM2 SEM1 GCNT1 ARID1B ZNF365 ASTN2 HECTD1 SCARB2 ADD3 FOXK2 OPALIN PTEN APC CYP27A1 FBXL17 TMEM135 APPL2 GLTP BPTF SHB ERC1 PLEKHG3 TOP1 DYM DIP2B CDH2 FNIP1 BTBD9 ITGB8 EXOC6B NIPBL PTMA NRXN3 PUM1 MAP7 LRCH3 RABGEF1 SPRED1 FUT8 RPS6KC1 PWWP3A PKD2 TF MAP1B FGFR1OP2 LCOR TASOR2 DNAAF9 ITGA2 ABCA2 ATP2C1 SLC12A2 PPP2R2A CAMSAP2 RTTN RNF13 TANC1 SECISBP2L MAP4 IMMP2L CDK13 LPP CLIP4 TMEM165 GARNL3 WDR59 PTP4A2 KMT2E DTNA WIPF1 TAFA5 PTPRA CNTN2 TMEM184B MAG SYT9 NDFIP1 PXK APBB2 VAPA CNNM2 ABCA8 FUT9 SLC20A2 LRPPRC TUT4 TBCA HSPA12A QDPR PRUNE2 ZBTB1 ZNF708 PHACTR4 R3HDM2 CCDC144A KLHL2 SGMS1 IBTK SIRT2 EMC2 INPP1 TIAM2 SECISBP2 INSR ANKRD17 RNF144A MDM4 GPHN FGFR2 ABL1 GNG7 TRA2A RBMX FARS2 NBEAL1 ANK3 CHD7 UTY CYRIB NKX6-2 UBE2R2 ARHGAP35 CRADD MARCHF7 ZBTB20 MYCBP2 ANXA4 HTRA1 ENOX2 TOP2B SPTBN1 GTF2I ANKS1B UGGT2 TTC7A DPF3 NKTR TJP1 COPA FBXL20 ERMN CMSS1 SESN1 UBE2E2 HS3ST5 CPM ZSWIM5 SNX9 CTDSPL2 RANBP2 ATP10B ARMC8 AUTS2 FAM13C FAR1 SPIN1 LRP6 GATM PLLP CDYL ANKRD36B XRCC5 MPRIP CBFB TAOK3 RBM6 ATP11A UBXN4 MYO9B DPYSL5 USP33 TOGARAM1 LIPA ETNK1 PPP6R2 ZNF652 LSAMP RLF DOCK3 CAPZB SYNJ2 FIGN UBE2H MKLN1 BCL2L1 QTMAN AIG1 PLAAT3 CNOT2 TTC28 ENOSF1 SMURF1 ZDHHC20 MYO1E RASGRP3 MBTD1 KNOP1 CREBBP FUS ADNP BIRC6 ZNF397 SAMD12 PLEKHM3 MTREX PHC2 SENP6 FRMD5 ANKUB1 ANKRD36 ZNF704 MYO9A FAM107B GAB2 KCTD8 MED13 USP24 RFFL ZNF565 PON2 NDFIP2 CWF19L2 RTN4 ZNF518A CDK17 RASSF2 KIAA0930 CREB3L2 WNK1 USP48 SMC5 CDC14B TFEB RHOBTB3 SND1 COMMD10 FAM133B ARMH4 CEP192 PIK3C2B ZC3H6 HIBCH HBP1 KCNH8 USP32 TMTC4 NDRG1 TCP11L2 KIAA1755 COG5 TMEM98 RPS6KA5 POLK EDIL3 GLUL PEAK1 GOLM2 UBR1 ZBTB38 BLTP1 CENPC SAMD4B PRKN PHF20L1 RSF1 CCNH CUL1 EEPD1 CPSF6 SLCO3A1 CAMK2N1 PER3 THOC2 UBE2D3 RAPGEF5 PLA2G4C DIPK1A ADSS2 PPP1R9A SERINC5 ABHD17B NTM CUX1 MARCHF1 NUCKS1 EVI5 BMERB1 HERC1 NAALADL2 GSK3B DMXL1 ARHGAP5 SGK1 PNISR UPF3A CHD6 NECAB1 NUFIP2 CTBP2 PTBP2 AK5 ANLN CHN2 RAB3GAP1 MTCL2 NCOA6 ATP11B PPP4R2 SQSTM1 IRF2 CORO2B AGFG1 KANSL1L MATN2 RILPL1 DYRK1A CDC42SE2 PDE1A NDUFAF6 CRYBG3 SESTD1 FAM53B DOCK4 SNCA BRAF ROCK1 ARHGAP32 EP400 CERT1 TPP2 APLP1 ZEB2 PDE7A CTNND2 GRID1 GAREM1 CHORDC1 WDR7 SH3PXD2B BBX P2RX7 FTO USP54 WWP2 PRKCA GNAI1 RAB7A PALM2AKAP2 NXPE3 PPP6R3 EPS15 ZFYVE16 SPG11 EEA1 FOXO3 CADM1 NDUFS1 ZNF462 KIF21A MAGI2 PAXBP1 MT-ND4 TCF4 KDM4C LPAR1 ZNF280D SRCIN1 CALM1 ZFAND3 ACSL3 CCDC91 STXBP6 CDC42BPB CTNNA1 YWHAQ GRM3 CAPN7 SH3GL3 CALM2 KIF1B AP3B1 MITF BICD1 KMT5B TTLL5 FBN1 SHROOM4 MTSS1 MT-ND3 RABEP1 CLIP2 RBL2 NAV1 ATP9A SCAF8 TMC7 DSCAML1 STARD9 DAPK2 VEZT SKIC3 CD22 AGO3 PLD1 RAB30 HSP90AA1 ARGLU1 SACS FOXN3 KLC1 RERE DNM3 SYNDIG1 KAZN KIAA1958 PSIP1 PKN2 NSD3 RBM33 KIF5C KANTR RNF111 ATRX SMARCA5 SPTLC2 HDAC4 USP47 AOPEP AGTPBP1 DYNC1H1 NTRK2 TDRD3 VWA8 APBA1 WDPCP PADI2 CTIF MDN1 NLGN1 KAT6B PBX1 ARID2 NFASC SDCCAG8 POLR2F IFT80 ATG4C NFAT5 SPIDR FAXDC2 TSGA10 ATXN2 MRPS5 POU2F1 TBC1D22A CDK6 TRAPPC12 VPS8 HERC2 DMTF1 TRRAP TMCC1 ASPA SMARCA2 XPO1 SLC25A13 KMT2C WASHC5 CTNNA3 KCNMB4 PLEKHA1 RCOR3 ITFG1 ACSS2 CHD2 PDZD2 ZFC3H1 HHIP CAMK2D CCSER2 JARID2 RFX7 MINDY2 NIPAL3 MICU2 GRB10 DDX17 LRRC8D PPP2R5E HNRNPA2B1 ALCAM CYLD PHLPP1 NDRG2 AK3 RNPC3 GLDN RALGPS1 HDAC9 FARP2 PIBF1 NEK7 STAG1 GIGYF2 ZDHHC11B MICU3 TMEM117 USP15 DPYSL2 PLP1 LCORL FKBP5 ST6GALNAC3 NCKAP5 GPR37 REEP3 MGAT5 CLTC ZDHHC17 SIPA1L3 UBL3 LRRC7 ZBED5 SRSF5 PHF3 PFKFB3 ZFHX4 SMCHD1 IQGAP1 GNAQ BTBD3 SSBP2 WAC SLAIN1 ERI3 TPR CDKL1 CDK18 DNAJC1 CDH13 ST3GAL5 AEBP2 AMBRA1 NFIA LUC7L3 NCOA7 RSRC1 ATP8A1 CSMD2 MT-ATP6 MYRF SGIP1 TOM1L2 QKI HERC3 TMEM144 MAPK8 ZHX2 DYNC1LI2 ZFR DCUN1D4 PTPN4 OSBP2 PTPN13 AKAP9 ENO4 MAN1A2 TSPAN15 PUM2 LAMP2 PSEN1 EP300 FBXW11 ACTN4 SEPTIN8 NCAM2 GOLGA4 ENOX1 RALGAPA2 MAGI1 APP MTX2 ATG2B FCHO1 RTN1 SPART JAKMIP3 CEP290 SOS2 CLK1 VTI1A SF3B1 LAMA2 WDFY3 VPS53 MLLT10 MYO6 PLD3 PRR5L MAML2 DLC1 ERCC6L2 MYO5A LSM14A BBS9 WASF2 GSN MICU1 SLC31A2 ELMO1 SEC14L5 PPP2R3A HIP1R NCOA2 SFMBT2 CEP350 LRRC63 STXBP5 ZNF608 TRIM2 LRRFIP2 DENND5A MBP MAP2K4 ZRANB2 FAM168A ARAP2 TRAPPC10 CCP110 PIEZO2 KIDINS220 SCD5 CNOT4 CYB5R4 PALS1 TRPC4AP C1GALT1 EPC2 SCD FAM177A1 DMD ADGRL3 GLG1 NT5DC1 EHBP1 AVL9 ACYP2 KAT2B MT-CYB DST NUBPL ARFGEF3 GREB1L STK39 FAM193A TLE4 SVEP1 CNTNAP4 ZBTB44 WDR70 KLF13 SLC1A3 DOCK10 ARFGEF1 ADIPOR2 LRRC1 AMPD3 FXR1 SERPINI1 RAPGEF6 STXBP3 PHACTR3 IGSF11 SSH2 ADAM10 JMJD1C NAV2 MSI2 DYNC1I1 TOB2 GPATCH8 NSMCE2 RHOBTB1 TASOR FRYL MTMR7 TMEFF1 DENND1A MBNL1 PBRM1 NFIC EHMT1 WHRN FUBP1 CLCN3 ADGRB3 CDH20 NEMF MAP2K5 POGZ SPOCK1 CNP GATAD1 PPP2R2C TBL1XR1 TAF1D ATG13 KIF13A CA2 RALGDS PIAS1 MTUS1 MT-CO3 DPP6 RAB6A SLCO1A2 EPC1 MYO1D ABHD6 IQSEC1 AGAP1 RORA FRMD4B KAT6A SMYD3 PPP1R16B URI1 ANKRD44 KIZ DENND5B PCMTD1 SIPA1L1 KIRREL3 ALMS1 TTYH2 HNRNPC ZNF148 PLPP1 UBE2E3 ATP6V0A1 NAP1L4 EMSY CDK5RAP2 TSPAN5 RPTOR SOS1 PPP1R12B LRP2 ANKRD11 MGA KIF1A ASB3 PLEKHH1 USP9X MRTFA RBFOX2 RFTN2 GALNT13 NCBP3 FEZ1 THADA SEMA3B ZNF536 MT-ND2 RGCC MAPKAP1 FOXN2 SMAD2 RTN3 FGF1 SNX1 CLMN ANO4 JAM3 PPP1R12A SLC35D2 HECW2 RB1 IGF1R SORCS2 HIPK2 UGT8 CLEC16A GPM6B NSRP1 NPEPPS DPYD TNIK B3GAT1 HNRNPDL TUBA1A LRBA PDXDC1 SEMA6D SPOCK3 ADAMTSL3 ZNF91 MEGF10 ZNF451 FYN OSBPL9 UVRAG STK3 THOC1 HNRNPD ENAH APOLD1 CLDND1 ZCCHC24 WDR33 EPN2 LARP1 CERS4 RAB11FIP4 FMNL2 SPECC1L GRIK4 SYT11 RNF217 HIVEP2 HIP1 SLC44A1 PTGDS TCF25 AFDN ZNF644 FBXL5 SPAG9 SH3PXD2A SLC13A3 CD47 OGA TFCP2 GAB1 CPQ ANKRD12 JAKMIP2 STARD13 DOP1A INTS6 NLK C12orf76 TJP2 MON2 U2SURP FAM124A ANKS1A HNRNPA3 RETREG1 INVS SPP1 PDE8A NR2C2 FAN1 MT-CO2 ADCY5 NF1 GNAO1 PREX1 MNAT1 MT-CO1 N4BP2L2 ZNF721 KANSL1 REPS2 PIK3R1 CCDC7 RSRP1 DOCK1 RB1CC1 PKP4 PPFIA2 DOCK5 GDAP1 FAM171A1 NEK1 NEO1 PRRC2C KIF6 SELENOW TACC1 TMEM63A GPR137C DICER1 ATF6 NCOA1 RELCH DNMT3A CBR4 SGCD SSBP3 LONP2 PACS2 DIXDC1 ATF7IP MAP4K3 ATP1B1 ANKRD28 RNF130 MARCHF6 ERBB3 KMT2A BRD10 BOD1L1 ILKAP ERBB4 PSPC1 CCDC122 PLXDC2 KLHL3 PDCD6IP MCF2L SOBP SPECC1 ANAPC5 PHLDB1 RUFY3 ZNF706 ZBTB37 HERC4 BCKDHB XRN1 CLDN11 RPS6KA2 XRRA1 LARS1 TBC1D12 TRPS1 CRTC3 SETD5 SEPTIN7 DYSF ANKIB1 CALD1 STRN3 VPS13C PI4KA ARHGAP22 ADARB2 PHYHIPL JAK1 AKT3 FOLH1 TMOD2 UBR2 SEMA6A BTBD8 LRRC4C RAB40B CLOCK DNAJC6 PIK3C3 ATF7 RFC1 CTTN RDX BAZ2B PTPN11 SLC22A23 PLPPR1 HOOK3 CAPN3 UBE3A TRAPPC9 ELP2 ZNF609 UBE3C UBE2B ANKRD13C TNRC6C PRRC2B DYNC1I2 PEX5L PCM1 COLGALT2 IKZF2 SMARCC1 SLC38A2 PRH1 ATG7 SCAF11 EVA1C PICALM AAK1 ZCCHC7 TRIM44 NFE2L2 ATXN1 MOB3B INSYN2B NDUFA10 IL1RAPL1 PRKACB DDX5 BIN1 PUM3 TTBK2 ACER3 SPIRE1 ITPK1 PDS5B ENDOD1 NEGR1 SLTM CD55 TAX1BP1 ACSL1 IQCJ-SCHIP1 RASA1 PHC3 RAD50 FNDC3A GRIA2 RFX3 SHPRH ZNF638 DIS3L2 TULP4 WDFY2 ARNT2 MAP4K4 TECPR2 NRF1 ASH1L LMTK1 PRDM2 CAST ANK2 ELL2 RICTOR USP40 CHD9 BNIP3L MAPT CAMTA1 NBEA ANKHD1 CYTH1 SLC38A9 YTHDC1 KIAA1328 NAP1L1 EIF4G3 TTLL7 EFHD1 L3MBTL4 CDKAL1 MICAL3 SH3KBP1 CLIC4 DDHD1 TTC3 SNX30 MTMR2 GPRC5B H2AC6 LRP4 LGR5 HBS1L TIAM1 PDE1C TNRC6B DRC8 PNPT1 TMEM87A TRIO ITCH CBFA2T2 HP1BP3 PPP4R3B TRPM7 GPSM2 NPC1 CDH19 BTRC ELF1 SNX13 SGCE ERBIN UBN2 RBM39 ARHGEF7 PHF14 TARS3 C9orf85 BTBD7 PSMD1 MAPK10 COMMD1 SNRNP70 RHOU AMER2 DGKD ARHGAP17 MAT2A MAPRE2 FA2H ZMYND8 LPGAT1 BBS2 TMEM14B PDE4B ARHGAP23 SUPT3H TCF12 SLC35F5 RNF216 COL4A5 STOX2 ANKH CAMKMT TRIP11 KDM6A MTURN UMAD1 WWP1 CREBRF MTDH ATE1 FNBP4 TTLL11 PPP1R21 POLA1 CTTNBP2 TCF20 SGK3 CLASP1 WWOX BTAF1 ZNF483 ARID1A SORT1 RALGAPA1 FAM13B SIK3 ELAPOR2 ARHGEF2 C10orf90 DEPTOR VPS54 ZMYND11 AGPAT4 PTPRD TMTC2 LDB3 VPS35L NCOR1 SRGAP3 NCOR2 NINJ2 SRSF11 CEP85L INF2 HMGB1 TPD52 SLMAP KIAA0232 PRRG1 NAA15 CUL3 CDK19 ZNF532 TIMP2 TLK2 FHIT NR3C1 KIF2A NCAM1 AHI1 DTNB PHKB AFF4 SLC6A1 CERCAM MBNL2 MFAP3L COBL BRWD1 LIMCH1 YPEL2 MIGA1 RBM25 KRIT1 CNTNAP2 HMBOX1 FERMT2 MAL SENP7 PPM1H SLC23A2 AGO2 BACH2 SON RNF169 REV3L PSME4 VPS13D RIN2 DDX6 SMG6 CPEB2 ARHGEF10 UNC5C SUN2 ADD1 TBCK SELENOP PCSK6 KLHL32 ELF2 MAN2A1 PRKCE PTPRJ RAB10 ZNF207 RECK ZNF292 RPRD2 ATM FOXO1 LYST TMCC3 TRPC1 MAP4K5 SLC22A15 STX16 PWWP2A DNAJB2 TAOK1 SF1 SH3TC2 ECPAS HNRNPH3 PRTFDC1 MPDZ FAF1 NSD1 NT5C2 ATL1 DLG1 SASH1 TANC2 UBR5 PLCL1 RPAP2 TENT2 AKAP6 CPEB4 KIAA0319L FNBP1 TNKS HUWE1 PCCA RBM26 MFF NFIX FAM228B ASXL1 PPA2 KATNIP SETD2 SH3BP4 PIP4K2A OCIAD1 MTMR10 ADK UBE4B SETX ZMYM2 TBL1X ATP9B LIFR BCAS3 GRID2 NALCN UBR3 RAD51B GAS7 DIP2C LUC7L2 SLC39A11 ABCG1 ZNF37A CPEB1 PRKAR2A ARHGAP21 PPP2R2B APPBP2 STAG2 PPM1B VMP1 HSD17B4 BCAS1 TP53TG5 VRK2 MED27 NASP HEPACAM KIF13B FAM120B TPPP ZXDC BICRAL DENND4A KLF7 ARID5B MLLT3 JAZF1 CNKSR3 TESK2 RABGAP1L SPATA6 CSNK1A1 LRP1B SRRM2 ARID4B SCFD2 ZDHHC14 USP31 RAP1GDS1 PHF21A PTK2 SPPL3 PCMTD2 UBE2K CLASP2 PRP4K HDAC8 SPEN MACF1 MOBP OTUD7B NAA25 BCLAF1 NFIB FER DLG2 PPP2R5C ELAVL3 SRPK2 ACBD6 RNF38 LARGE1 KDM2A ZSWIM6 SCAPER TIAL1 ASCC3 KLHL4 TMEFF2 MOSPD2 SPATS2L ATAD2B RASGRF2 OTUD7A CPNE2 FCHSD2 GATAD2B ENPP2 LRRC8B SUMF1 DOCK9 FTL NOVA1 HIBADH NPAS3 CYP7B1 PCDH9 CDC42BPA RBPJ KDM5A IWS1 NAPEPLD SOX10 SH3RF1 PHIP PTGES3 TRIM9 MYO18A PSAP SLC5A11 NFKB1 ASAP1 SRRM1 DDX46 CUEDC1 R3HDM1 PAPOLA MARK3
Column: 41467_2024_47867_MOESM14_ESM.xlsx-CI-PD_vs_nCI-PD_oligo03-primerid

Paper: PMC11059185 (part 5 of 6)
